Source: Rummagene, which extracts columns of genes from supplementary tables. Genes are given as human symbols even where the study used another organism, and not in the table's order.

Genes (8): TMEM156 DCTN2 MAK GP6 BMP8B GLG1 TLL2 FKBP14
Column: Table_6.xlsx-S6-Unnamed_0
Caption: hub genes. There were 8 genes with a significant difference with P < 0.05 (**Supplementary Table 6**)  Click here for additional data file

Genes (976): BECN1 PATE2 CBLN2 EID2 ZNF600 BLNK SLC46A3 NDUFS3 UBA52 UBR5 LRIG1 SPC25 WWP1 MYG1 TMEM44 CCL5 EVI5 ADH7 MLNR LMOD3 GIMAP7 CACNA2D3 SPAG7 MDGA2 DTD1 ZNG1A TBX4 SERPINB8 LMF2 PPAN LRRC37A3 ZNF43 GTPBP10 DHRS2 IL9R KRT86 SLC30A10 LRRN2 DSN1 LSM14B PHTF2 IMPACT POLR3E TOP6BL TAF12 OSBPL2 RNF148 TMEM128 CDC20B PEF1 CLSTN1 PPIL1 C5 DIAPH3 CCND1 GLG1 EBI3 FOXO6 TMEM140 FIBP NEK8 NTN4 PCBD2 BMP7 MT1A NBPF12 MPP1 TP53I3 FHDC1 EIF2A PDE4B PLIN5 MAN2B2 LRP2 MRPL48 MYO3B DDX46 MAGEB3 PLA2G2D MRPL30 GINS2 HSPA13 MPHOSPH10 IL27 ZNF34 STX8 POLD1 NEK6 WARS1 FRK BCAT2 CDC42BPG H4C2 SLU7 SERBP1 GADD45GIP1 SYPL2 C1orf50 CFHR1 SNX27 PWP1 MRPL40 ADIPOQ PTHLH PSMC5 MBOAT2 RRP7A ZNF830 MRPL53 SNRNP35 PRKRA KCTD21 C10orf62 BSG CYP4Z1 H2AC14 CLGN SULF2 PCGF6 PLCB1 CASZ1 CEP43 NEK3 SEC61A1 MRPL33 ARHGAP11B TAT MR1 WFDC13 BRAP LBH ATP6V1B2 INTU NFKBIZ SPCS2 CHMP2A PARD6B IFTAP FIP1L1 KATNA1 SLC5A8 LRRC26 BCKDHA AACS DERPC SUFU SYT13 CD3D RASGEF1A SDF2L1 FCER1G PSMB7 DPRX NECAP2 GCH1 SIGLEC6 CDK2AP2 TSPAN1 PPIB STK39 GOLIM4 POLR3D ISCU PSMB3 MTR SRPRB BRAF SEC13 SPRY4 KRCC1 SLC17A5 COTL1 OR2C3 SPRR3 PCNA NUP54 RIOK2 TMEM59 H4C1 ZNF503 GPX8 MRPS9 SFN KRTCAP3 MFN2 SSB GZMA LRRN4CL CD163L1 RPL3L CTNNBL1 MMP3 GSTT2B PIPOX ADAMTS4 GPR37 H1-4 FBXO15 POLR2B GNB4 RNASE4 RPL4 HTR2A DNASE2 BTN3A3 CDKN3 SYNJ2 HLA-A CD8A CMKLR1 AP2B1 UGCG PGBD1 ZNF574 RNFT1 TACC3 S1PR4 RPLP2 DYRK4 COX19 NAGA SPATA20 CHAC1 SYT16 STARD10 TMPO MAP1LC3B ZNF773 FURIN UGT2B15 MRPL20 DYNLL1 RPL5 PNRC1 ZNF664 GGT5 SEZ6L PTPRCAP PLEKHB1 ZNF445 H2AC20 ABCA3 H3C15 PPP2R3A PTPN3 CMKLR2 TTC1 PPRC1 MBTD1 APLP1 KLHL14 PRSS23 TMEM41A HEPH NCKAP1L WSB2 HMX1 SCGB3A1 RPS19 BFSP1 GSS SYDE2 ATAD3A FOXD4 AP2S1 MVD CXCL2 SLC14A1 RALGDS VTCN1 LCE1D AEBP2 LEAP2 CFAP96 SCCPDH MRPL1 ANG POTEC OR2M3 SEC11C OR1A2 REST CNGA2 PKP1 AP3M2 ALG8 CHPF ZBTB44 SOX9 MCTP2 PSMB10 YPEL3 RNF43 LEP RASSF6 PA2G4 H3C10 HEATR6 IKZF4 GFRA1 TPRG1 TSSC4 ZNF613 ADRM1 CHRNA5 SH3BP2 USP49 BMAL2 ALKBH3 AK1 STK36 KIF4B VAPB GDPD3 STEAP2 MMP1 CAP2 USP28 B4GALT6 CREB3L3 H2BC26 TRIM34 TYROBP TST PYDC1 ELF5 CXorf38 TFAP2B BOLA3 ARPC3 GAL3ST4 SPC24 ALAD FUT6 RAB13 NCF2 TMEM65 C2CD4B SPRR1A ERP29 ICA1 DDAH2 CCR5 GABPB2 EDF1 EEA1 ZNF69 ADAM17 EDEM2 INSIG1 ADAP2 KRT10 ZNF787 FMNL1 PRKACB VTA1 RNASET2 YIPF2 FLT1 SLC38A11 HLA-F ICOS LNX2 THBD IGF2BP2 DCTN2 CDKL1 TBCCD1 CDC5L PRRG4 NLRC4 SLC4A1 ZNF860 COPB2 CCDC51 HMGCS1 HAPLN2 GIGYF2 TBC1D26 CYB5R4 DNM3 BCAS1 RPS3 NOL3 JOSD2 COX15 DCTN6 PDIA5 C14orf119 TBP SEC14L4 STEEP1 MAGED2 CDC42BPA NDUFA13 CD300LF RSPRY1 CRIPT SAMD8 NAV2 BSCL2 PDCD1 HLA-DRB5 RPS14 TRDMT1 GALNT3 DSCAM CEACAM6 PPP3CA PRF1 GMEB2 NDUFA5 PLK1 HSBP1 TPM1 CALML5 ANKFN1 FAM91A1 HERPUD1 CDC6 G6PC3 GCC2 ZNF669 WDR54 NCAPG TRAPPC9 POLR3B PMCH STC2 BMP8B P2RY13 XRCC6 PCMT1 FKBP14 C1QA METTL3 TIPE1 CDKN2D HEATR3 KLHL27 H3C6 CKMT1B RC3H2 NUBPL GDPD1 EIF4A3 ERF SPOP ENO2 GNL3L TRPM2 SNAPC3 ATG16L1 NR2F2 TXNDC12 SLFN13 RNF114 PPFIA2 RRBP1 ZNF763 ITPK1 LDHAL6A H4C6 ABAT OR1J1 DRAP1 IPO8 SSTR2 TMEM131 WDR77 ZNF546 MIOX KLHL35 EFHD2 LPAR2 FAM168A PDE1C GAD1 MAK MCC CSNK1G2 SERHL2 CIRSR HDAC4 PERP MAP3K1 COX6A1 MST1 ZNF135 OR13G1 ATRIP NAAA CTSS ZNF771 SRP19 ZNF738 KRT2 H4C15 SRRM2 MRPS15 ZFR2 CA8 HLA-E KRT16 C1QB LASP1 ID2 PCDHB4 TAS2R19 TLL2 BRSK2 PANK2 CHRNB2 RDH11 RNF213 TMED1 KCNS3 HNRNPU NR0B1 KCNH3 USF2 PAMR1 KEAP1 C1QC KLHL24 TMEM196 GSTZ1 CCDC127 RPL6 CXCL10 IFT52 DRC10 TMEM218 ANKRD44 XRCC2 FGF14 ZNF429 GCLM ANKRD30B SMC1A CEP120 KLHL34 SLC48A1 SOSTDC1 GP6 CEACAM5 MTHFR UBA2 ANP32A MLEC MCHR2 ZDHHC19 DLG3 MYEOV PRKAR2B CHD3 CROT PFKP PROCR ZNF428 FCGR2A NFYB SMNDC1 TNFRSF17 GRIA1 NOC3L SLC9D1 CIMIP1 PCMTD1 C6orf47 DMTF1 AOAH SOX2 RNF115 ADAMTS12 MAD2L2 H4C14 NAV1 MRPL24 MAGED1 TMEM9B RNASEH2B CKMT1A ICAM3 DDOST RPL36A SLC27A2 TEKT5 WIPI1 TRIM13 NME1 ATP6AP1 HOXD3 ACSS3 NDST3 CIT MAGT1 ZMYND8 TAF15 PTGR2 BHMT2 EFHD1 FOXS1 KIAA0408 CBX2 OGFOD1 GNL2 PIGW EIF2S1 GINS4 LGALS2 PRM1 USP24 EFEMP2 ZNF808 SERTAD2 DAGLB SALL2 RCHY1 PCYOX1 MEA1 SEZ6L2 STMN3 LIPN MT1E TES EGF D2HGDH C12orf57 LOXL3 TMEM184B NKAIN1 SRP14 IGSF6 CENPN CD44 HLA-DPA1 PSORS1C2 CD177 SNX15 OXCT1 EIF4E C2CD3 GPR153 ARPC4 PTRH2 ZNF577 GSTCD SCGB2A2 TPD52L1 GPR68 RPS10 VWA5A E2F2 MRPL17 OR52H1 SERF2 PDPN SF3B3 ALDH4A1 HCST BAK1 ITGB6 SLC35B1 VWCE FIGLA RNFT2 GANAB PSMB8 SUPT4H1 TMEM17 PABPN1 FNIP1 GDPD2 NBPF6 NBN RPL41 CCL28 TFF3 BZW1 PSMA2 HSCB FBXW9 TCF25 CYP11B1 S100A16 CHKA TBC1D9 GK2 RASSF5 PTPRQ STXBP5 XAF1 VANGL2 ZMYND12 AARSD1 POLK N4BP2 WDR26 KIF26B CDC42EP4 TM4SF20 RSPO1 NIT1 ARMC5 AREG SEC31A TTLL12 CINP MS4A4A RAB33A UBL4A DLX3 RGPD3 EPCAM CXCR4 ZNF621 EXOG DDX19A PCDHB16 EIF2B4 CDC123 VCF2 PCSK6 C1orf53 H4C4 MTDH ZCCHC14 SGCB MAP3K13 SAMM50 RHBDL2 TMEM125 BTRC ABCC8 PRLR KIR2DL3 PPM1M PTPMT1 PITPNC1 H3C14 CXCL5 HGD RPP30 PDF MCOLN3 CLCN7 IFI27L2 TNFRSF18 PAAF1 HSPA8 CXCL11 PRDM1 EEF2K MAGOH FCF1 FUT8 ZNF468 HAMP MYL6 MT1H ZNF223 NDUFB11 TG CNOT6L POLH CLIC1 PRL PAK2 CYP2C8 HLA-DRB1 HTR1E ANTXR2 LGMN GPR65 SIL1 LST1 NPC2 DOK4 CTSZ PIGX NSA2 LSR NRBP2 TRIM4 CACYBP TRIM52 SLC30A6 AKR7A2 SLC35F2 PTGS2 FAM111B ZNF506 PPP2R5C GLB1L3 HEYL P2RY12 MRPS22 GP2 TJP3 CLCC1 RAX2 RAF1 ZNF514 AHR GTF2H2 FCGR1A H3C1 WNT9B NCLN TAF11 RFXANK RPL27 ZNF568 AXIN1 DCLRE1C ENTPD1 SGTB SPIB GZMB PRCP TNFSF15 BCL11B PSMC3 PSME4 GBP5 ZNF440 KRT15 ASPG TCTN2 HHIPL2 TOMM7 CACNB3 RAD51AP2 PNCK CAPZB TOP3A PAN2 LCN6 PIN1 CDH17 SDAD1 ADORA2A MTNR1B MEFV SLC22A24 QSOX1 ACYP2 TNFSF13B HMGB3 SUSD4 VRK2 TWF1 A1BG MCF2L2 PCDHGB4 LBP SERPINI1 GTF2E2 NBR1 TFPT BYSL PTGES3 CHCHD1 KRT23 TICAM2 SPRY1 MTPAP NEU1 KCNK2 ARPC5L APBB2 NR2F1 SLC25A43 RBM4 ST6GALNAC1 IVD SHQ1 TDRD1 MRPL2 TSPAN9 BATF TSGA10 LRRC10 MT1F MDH1 RNF123 PROM1 CXCL9 PJA1 TIA1 ABLIM3 GADD45G RPL36AL CYP2J2 MRPS16 TACO1 MDK SNCG CCL11 FAM3D TLN2 MAOB NUP50 TAS2R50 NFIA ATXN1 SLC35B2 ACP6 PACSIN2 AURKAIP1 CEP97 KIT OR51S1 RABAC1 PDIA6 YIPF3 AKR1A1 RPL35 ARGLU1 SRPX2 SUCLG1 XYLT2 DNA2 DRC11 CASD1 HSPA5 ITPRIPL2 SURF6 FDXACB1 FKBP11 NDUFA12 KCTD3 CCDC93 EIF3C C1orf162 PCDHB9 UGT1A7 YRDC TMEM156 NBL1 HADHA SH3TC1 C6orf120 RAB3GAP2 RAB35 MYSM1 FBXO31 OLFML3 AURKA H2BC17 SLC9A7 HLA-B PCGF1 RSAD1 KTN1 ESR1 GOLGA8B ROBO3 DDX50 OR7A5 RHOXF2 DNAJC25-GNG10 TIGD1 CGNL1 MRPS26 CD99L2 MAZ TXNDC5 DDX19B UQCRC1 GNG10 PLAT OR2J3 GZMH KRTAP20-2
Column: Table_1.xlsx-S1-Unnamed_0
Caption: and non-responder groups were mainly downregulated genes (Figures 1A,B). The DEGs were listed in **Supplementary Table 1**  Click here for additional data file

Paper: PMC8551811
